Paper: PMC6598981
Gene lists read by software from the paper's tables and supplementary files (Rummagene). Names were converted to human gene symbols, whatever the organism studied; row order is not kept.

Column: 41467_2019_10769_MOESM6_ESM.xlsx-venn_mouseDEGs_vs_human_DEGs_cs-Dataset_S4_Venn_diagram_comparing_the_list_of_DEGs_identified_in_mouse_experimental_colitis_and_human_ulcerative_colitis
Caption: they report DEGs between UC patients versus healthy controls. We found that among the **4**  Supplementary data set 4
Genes (647): PARVG, PLD4, PRAP1, SLC11A1, RSPO2, CD247, CA1, SHH, SLAMF6, NT5DC2, HLF, JAK3, ALDH1A1, CORO1A, MMP3, SBNO2, POU2F2, COL5A3, GDPD2, KCND3, LAMC2, SLAMF1, CPXM1, IL33, S100A8, RILPL2, MAB21L3, CCR4, AGPAT4, CCL11, CCL19, FADS3, ADM, ASS1, OSBPL1A, CIITA, ABCA8, PRSS22, CLDN1, PLA2G2D, TENM4, REG1A, SLC13A2, IFNG, RHOH, ANK3, IL2RA, HCLS1, HSD17B2, THY1, F13A1, RASD1, PDPN, PTPRC, ST3GAL1, CD3D, FCGR1A, FABP1, AHCYL2, IDO1, CD7, S1PR3, APOBEC3B, SYT10, CHAC1, DOK3, BCL3, HPGD, CD53, EGR2, NRXN1, CD3E, ZMYND15, B4GALNT2, SASH3, IL12RB1, ADCYAP1R1, MDFI, PSMB9, PER3, MT1E, ACSF2, CDC14A, PLEKHF1, ADAM8, SP140, CYTIP, ITGA5, CXCL10, MME, SUSD3, DOC2B, CLCN2, CXCR2, PLEK, CHST3, MEGF10, SPTBN2, ANGPTL4, LAMA1, VAV1, ANK1, ELOVL6, PHLPP2, PSTPIP1, CCR5, CD40, SCUBE2, IL27RA, ARHGAP25, CD2, RGS16, ABCA12, BGN, TXNIP, PAPLN, ANKRD22, SLC1A2, TRPC4, IL1B, NOS2, HLA-DQB1, TBX21, ANXA1, MAP4K1, STING1, LRRK2, COL6A3, LCP1, ART3, OLFML2B, SLAMF7, THEMIS2, CCL21, TMEM92, ITGAX, SEMA3E, TRIM40, CFP, CFB, CREB3L3, GBP5, RGCC, STMN3, ADGRG3, KLHL6, BICD1, CPZ, NKG7, HTR7, SLC38A4, ITLN1, CTSK, PLA2G12B, DLEU7, SLC38A5, FCGR3B, EPB41L1, INPP5D, TEF, MFSD2A, LMO2, UGT1A3, LRRN2, UNC13A, SLC2A6, ASPG, CHP2, DUOXA2, LEF1, PEX11A, MIER3, CIPC, MAOA, MMP7, PRDM1, NR4A3, CD5, IFI16, CD83, CACNA1E, RAC2, MUC1, PRLR, ADAMTS4, PKDCC, BANK1, BIRC3, HGF, HCAR2, TAGAP, LCP2, CA2, LILRB3, TYMP, SLC7A5, USP18, MAD2L2, MEFV, RAMP3, INHBA, CSTA, BMP8B, TGM2, RBP2, SHCBP1, CCR3, PTGS2, CD6, TRIM29, PNLIPRP2, RHBDF2, EPHA2, TNFSF14, RELT, S1PR1, CCL2, MT1F, FAM167B, ZC3H12A, CDC25B, ECSCR, SLPI, TRIP13, GBP2, BRINP3, RRM2, TRAF1, PLA1A, TNF, ACAP1, GRIK2, LTF, PRF1, PPP1R18, MADCAM1, IGFBP5, IRF1, CYP7B1, SLC1A1, FASLG, SLC7A11, TNFRSF4, VSIG1, FPR2, XPNPEP2, TNFAIP2, LPL, C19orf38, PLEKHO1, MYBL2, APLNR, ARHGDIB, HMGCLL1, LRG1, DUOX2, SLC4A4, PIK3CD, LYN, PAQR5, ADH1C, SCARA3, MMP19, ADGRF1, SCD, CD8A, FGF9, FSCN1, XKR9, LGI2, CXCL13, OAF, SRM, IL21R, C2, CHAD, FRAS1, SLC28A3, TMIGD3, FABP2, GPR176, LILRB4, CD180, HES5, MT1G, DPP10, MMP12, FASN, MFAP2, TNFSF11, FOXP3, STAP1, TMIGD1, COL23A1, IL1RN, CD52, IKZF3, SRGN, MMP25, PRXL2A, BCHE, KLF2, FPR1, NLRP1, BLK, SLC25A34, CIMAP1B, RIMS4, TIMP1, GUCA2A, NAALADL1, RUNX3, CTPS1, ITGAL, ENKUR, HCAR3, S100A9, SCN9A, ENTPD5, C5AR1, PSAT1, BATF2, ARHGAP30, ME1, PFKFB3, SOCS1, PTPRCAP, SULT1A1, HLA-DOB, IFIT3, FAT2, PIF1, MZB1, CD79A, WSCD1, HDC, SAA1, CXCL6, SLC26A2, STAT1, SELE, DNAH6, PDZK1IP1, TRPM6, CDH3, HK3, FMO5, KMO, GJA5, KCNG3, C2CD4B, HLA-DMA, ACSL4, SLC16A9, SPHK1, DNAH7, PLAUR, ACER2, GPR65, SLC10A5, GPR132, CD274, ADGRE1, UGT1A1, FMNL1, IFITM3, COL9A2, HSD11B1, ASPA, PRKCB, C3, PECAM1, GFRA2, MTHFD1L, PIK3AP1, PLEKHG6, AQP9, CD8B, PRDX6, TLR8, UGT2B7, VLDLR, TIMP4, KCNJ8, SPON2, HOXA5, SLC17A4, SPOCK2, SLA, SLC26A3, AQP8, LRRC31, SPINK1, MAMDC2, CHST11, DIO3, OTOGL, AKR1C1, CES2, KLK1, LRP8, MUC16, LYL1, BCL2A1, PKMYT1, KIAA1755, OTC, PPP1R3B, MT1H, TBC1D10C, CXCL3, RIMKLA, GPX2, NCOA7, VWF, RASSF5, BTLA, NPY1R, INPP5J, ICAM1, CEMIP, NFKBIZ, RHOU, CCL22, STBD1, MUC4, CD55, SLC6A6, STOM, GAPT, C2CD4A, VSNL1, EFNA1, LANCL3, IFITM1, SCIMP, GREM1, TM4SF5, CWH43, SLC22A4, ADORA3, RASAL3, ADPRHL1, STRIP2, APBA1, DAPP1, IL13RA2, CFI, PDE6A, SFRP2, KCNJ10, FKBP11, S100A11, MMP10, DUOXA1, LAT, COL4A1, EDN2, CXCR3, CD74, FAIM2, UBD, MYO1G, SH2D2A, EHD3, CCR7, IL1A, LTB, TREML2, CTLA4, MTNR1A, EDN1, CD80, SGK2, MT1X, PLEKHS1, TREM1, COL18A1, PDCD1, PIM2, LIMD2, ADAMTS9, CD22, RHBDL3, CYP4F12, SELENBP1, BATF, OSM, ADGRG5, RAB40B, CARD11, ACKR1, TLR9, GJA4, LPIN1, HYOU1, TM6SF2, PDE4B, PCSK2, SLC37A2, CKB, NPY4R, ALPL, RTEL1, MTCL1, ROBO1, GABRP, CD72, NCF2, MANF, PCSK9, CYTH4, IYD, PCED1B, SPINK4, CHST6, CCDC88B, SOCS3, PTPN7, ADAM19, IL2RB, SNX22, BAMBI, EBI3, PCBP3, GBP4, TESC, TNFRSF19, SELP, NAGS, XDH, FGFR3, CSF2RB, CHRDL2, WDR62, SNX10, REG3A, HAS3, COBL, MAP3K8, SIT1, PCDH17, CXCL2, SERPINB9, STX11, CYP4F2, ALPI, GUCA2B, STC1, MYO1F, VPREB3, CLU, GRHL3, PTGES, CSF3R, SGIP1, CLDN8, OAS2, TMEM171, MT1M, HOXA4, UBE2L6, LILRA5, DUSP4, SLC51A, FCGR3A, CD300E, SERPINA3, HVCN1, C16orf54, CLSTN3, HRH2, HTRA3, MMP9, ACP3, FCRLA, CSMD1, WAS, CLEC4E, HK2, ITGB2, DEPDC7, TREM2, PARP9, APOB, RGS11, BTK, ZBP1, PPARGC1A, AGMO, GPSM3, DNAI4, BEST2, REG1B, LCN2, NUP210, P3H1, IGFLR1, WDFY4, BMP3, SLC30A10, SIRPB1, CD37, TUBB3, ARHGAP9, ABCB1, TNIP3, GPR171, CYP27A1, PIM3, UBASH3A, CXCL9, CHI3L1, OSMR, ZG16, MS4A1, DMBT1, TRAF3IP3, TAP1, P2RY10, NLRC5, LAG3, FGR, PTAFR, NIPAL4, SLC17A8, SELL, ICOS, GNA15, NFAM1, PLAU, NCF1, SLC51B, CST7, RAVER2, BHLHA15, LOXL2, CD38, RASGRP2, TIGIT, MSC, NXPE2, TMEM253, IKZF1, PCK1, TNFRSF9, DHRS11

Column: 41467_2019_10769_MOESM6_ESM.xlsx-venn_mouseDEGs_vs_human_DEGs_cs-Unnamed_1
Caption: they report DEGs between UC patients versus healthy controls. We found that among the **4**  Supplementary data set 4
Genes (707): GULP1, RIPOR3, CDKN2B, CBFA2T3, CATSPERB, PAX5, PTGIR, ERAP2, CLDN2, GZMH, ASB13, CELSR1, LGI1, TMT1B, APIP, EFCAB5, SEMA4A, TTC9, FCRL2, RMDN2, CPNE5, LCK, OIT3, CYP4X1, AFF2, FAM78A, NNMT, NBEAL2, PXMP2, PRKG2, KYNU, PTPRR, MMP1, BTNL8, EPB41L4B, DACT2, ENPP1, CCDC141, SULT1A2, SRD5A3, SLC39A2, ABCA13, DTX1, C8G, EGR3, TINCR, GFPT2, CD36, ABCB11, SLC41A1, FMO4, NWD1, CGAS, PLEKHG2, AQP11, ADAM22, USP6, PPP4R4, ADGRE2, RIPOR2, ZNF831, HHLA2, CCR6, APOBEC3G, GALNT12, ROBO2, NLGN2, SMOX, GPX7, TMEM63C, TMEM98, SCIN, WARS1, KLHL17, JAKMIP1, OTOP2, TMC8, TRIB2, SLC29A4, FMN2, FXYD3, TRHDE, LRFN5, FAM47E, CR2, TNFRSF10C, SLC35G1, ETV7, ABCG2, DEFA5, PCSK5, KCNJ2, LSAMP, IL17REL, UGT2B15, TEX11, P3H2, TEAD4, HMGCS2, P2RY1, SLC4A10, ANPEP, PCDH19, PIWIL2, TRIM36, PITPNC1, ESPN, FAM216B, UGT1A10, CCDC183, FCMR, ATP13A4, BMAL2, IL23A, TFAP2E, GRINA, GBA3, RGS19, VIPR1, PHYH, FADS1, SPNS2, CTSV, IL4I1, CXCL11, NAAA, FBXO6, ZNF704, RUNDC3B, SLC25A37, FMO3, TG, TCIRG1, ADGRE3, C1orf115, S1PR4, TMEM156, VNN1, KCNJ15, TNFRSF13C, RETSAT, AIM2, H2BC26, XBP1, ALDOC, TFPI2, KCNK5, CYP2S1, KHDRBS2, IFI6, GPRIN1, SERPINB5, TM4SF20, KLHL14, SERPINE1, PLP1, FADS2, CAPN12, LYSMD2, EPS8L1, DNAJB11, FXYD1, CXCL5, PHLDA1, COL7A1, TTYH3, ROS1, CGREF1, LDHD, PRRX1, KCNK10, LRIT2, CD82, AMACR, DUSP10, CNNM2, VNN2, NKAIN3, PDE10A, CEP19, UGT1A9, ENHO, DEFB1, MMP28, PRTG, EPHX2, CD69, TNFAIP6, MYBPC1, GCOM1, CHRNA1, CD79B, NFATC1, LARGE2, MAPK11, PTGDS, SH2B2, TNFRSF8, BTNL3, UGT1A7, TMEM38B, SERPINA6, GLRA2, MUC5B, ADIRF, IRF4, TM4SF1, SLC2A3, EDA, RND1, KLHL5, C11orf21, RPL10L, GZMB, PDE4C, CTNNA3, TCL1A, CASP5, GSTA1, F2R, DCC, CATSPERT, ZNF727, LYPD5, IL15RA, SGSM1, CCL20, SNPH, ADA, PDZK1, TLCD4, DRAM1, RPS6KA6, LYPD8, PML, ADGB, NIBAN3, TRIM9, CNTFR, NAALADL2, PGF, L1TD1, PGGHG, BTBD3, CD19, IGSF9, C4BPB, SOD2, MOCS1, CTSA, AQP7, SMIM2, HDAC7, TUBAL3, ERO1A, HMGA2, PYHIN1, EPOP, KRT12, SLC23A1, UGT1A6, ENPEP, KCNA2, COL1A1, DNAH8, TMEM132A, FFAR2, SERPINF2, DERL3, PPP1R36, NXPE3, DNAH3, FBXO16, DYRK3, DMRTA1, TLR10, SRI, MYZAP, GJC1, RAB6D, CMBL, ZG16B, VSTM2A, ASRGL1, SLC6A20, PLA2G2A, GAL3ST1, PALM2AKAP2, CLEC2D, RNASE2, MEP1B, CHST2, PLCD1, ACOX1, SOX18, SPTBN5, EXPH5, UGT2A3, HEPACAM2, KRT7, SPAG4, TMC6, TNFSF8, SLC9A7, CASP1, RBP5, FCRL4, TMPRSS13, ACADS, PRSS48, TRPC7, C5orf58, PIGZ, GNG4, CYP3A4, MUC5AC, BHLHE40, SLC36A1, PTGDR2, CLEC17A, IL12RB2, MYEOV, CCDC13, PSME2, SACK1A, SAMD9L, PAG1, IFITM2, DEFA6, CHRNA7, REC8, ZNF469, FCN1, CD1E, P2RX5, TPK1, BACH2, MIXL1, CCDC167, PPARG, ADAMTSL1, GUCY1B1, CDC45, SCTR, TMEM163, TPTE2, HSPA6, ITPKA, C4BPA, TP73, APOBEC4, NOD2, CAMK2N1, FCHO1, NCKAP5, CARMIL2, SLC1A3, RXFP4, LRRC19, LTBP2, FSIP2, NEXMIF, CCL24, TIGD6, MS4A8, STUM, FAM151A, SLC39A5, SLCO5A1, S100P, ABCA7, IGSF3, KIFC3, RHPN1, APOL2, GLCCI1, SLC7A1, SYT17, MICB, JSRP1, CAPN13, FCRL5, APOL3, SLFN5, EOMES, CD3G, APPL2, TAFA2, IL22RA2, FOXQ1, PLCE1, ITPRIPL1, LEAP2, HAVCR1, CBX2, GABRA2, GBP1, TMEM37, CNTN3, FDCSP, CEACAM6, TMEM100, CNGA1, CXCR5, SEMA7A, CEP128, HBEGF, ELOVL5, MYO1D, FGFR2, ASPHD2, GRIN2A, GNLY, SSTR2, ACOX2, MNDA, BACE2, CMTM7, PTP4A3, CD28, COL21A1, NBEAL1, UNC5CL, MAB21L4, ABAT, RNASE1, LILRB1, SEMA5A, SORCS2, TDO2, KIF21B, OLFM4, IL17A, CASS4, SLC6A19, TGIF2, SH2D3C, TCN1, GLP2R, ORAI2, SYVN1, NAP1L2, SLC6A14, SLC25A23, CDH5, FCRL3, CALHM6, FSIP1, RXRG, PKIB, ENPP6, TNNC2, SSUH2, LRRC15, ARID5A, LGI4, CLIC6, VWA1, NR1I2, CCN4, TDP2, FGF7, TRIM22, ACOXL, REG4, MCOLN2, CCL8, CNKSR3, UGT1A5, THBD, LAMP3, HLA-DRA, RAB17, LILRB2, DUSP2, GAL3ST4, PPP1R16B, BCAS4, BTN2A2, CA7, MEOX1, ITK, DAO, MYH15, GXYLT2, DDIAS, MICAL2, LUZP2, GZMM, UCP2, NKX3-1, LIPG, KLHDC7B, CXCL1, SLC22A5, MYOM1, PDCD4, AGTRAP, PI3, TLR2, LRRC7, FGD2, FCRL1, ALOX12B, CDHR1, STS, KCNG1, ERP27, RASGEF1A, POU2AF1, FCER2, APBB1IP, SLC3A1, ENDOD1, CCL18, SIPA1, APOL1, FGD3, GHR, UNC13D, FAM3B, PCSK1, PADI2, CLCN4, ISG20, CASP10, FRMD1, NECTIN4, XAF1, AKAP19, CDK5R1, SYTL2, MPP2, PLA2R1, BMP7, NEURL1B, MATN2, PPP2R3A, CA12, LTK, B3GNT8, TMEM158, HLA-DRB1, PABPC1L, SEMA4D, PLCD3, SYTL1, PDK4, ADAMDEC1, ZBED2, HELZ2, SIGLEC14, RNF128, SNX20, SYCP3, GLRX, CYP27B1, CRTAM, SNX30, TP63, ALDH1A2, PRR15, NMNAT3, TNFRSF12A, FAM167A, SLC9A2, CDK20, PNOC, MCAM, MLKL, MEP1A, GZMK, RNF152, DEFB4A, RPL39L, GMPR, HOXA6, CARD16, HS6ST2, CR1, IRAK3, NLRP14, SAA2, TDRD1, ALPK2, ANKRD30B, LPCAT1, NAMPT, SYNC, SMPDL3A, SFTPA2, GRB14, TAP2, HOXD4, FCGRT, P2RY8, IGDCC4, FCRL6, ADM2, FRMPD3, CNR2, SDF2L1, SOWAHA, SH2D1A, GRIA3, BASP1, CEACAM21, SLCO4A1, LILRA6, INSYN2A, NFKB2, HSPA5, LAX1, HSD17B11, SLC26A4, AMPD1, SIRPG, FAP, LILRA1, PDK2, CCNJL, TSPAN7, GCNT2, SLC19A3, PARP15, AGAP2, PDXP, AGT, MAFF, TMEM72, ISX, LRRIQ4, LIPC, BCL6, PBLD, CFD, HHEX, ADH6, HSH2D, NLRC3, SHISA2, GRIN3A, EDN3, GRAP, DYSF, CHI3L2, ADAMTS2, CD1C, HS3ST3A1, NBPF1, EDIL3, KCNJ3, NHEJ1, ZAP70, BEST4, CXCL8, ANKRD40CL, CRELD2, RAB39B, FBXO44, TMEM225, HAPLN3, SLCO1C1, CPA6, GPR174, SUGCT, ABTB3, UGT1A8, DTHD1, IRAK2, CYP2B6, SLC5A11, ABCA10, ANKRD62, ABCC1, SLC17A9, SEC14L5, SLC5A1, MESP1, LRP1B, ELL2, GRHL1, FYN, TNC, THRB, SIRPB2, VSIG10, PLB1, BMP5, HIF1A, CNTN4, LINGO3, UGT1A4, TINAG, CETP, PEA15, NUGGC, SLC9C1, DPP4, CXCR1, TMEM236, RNF213, PTGDR, NHERF4, SLC25A22, SLC16A1, NR1H4

Column: 41467_2019_10769_MOESM8_ESM.xlsx-Venn_diagram_IBD_risk_genes_and-Unnamed_1
Caption: but did not have their expression altered through the development of inflammation (i.e., TNFRSF14, ATG1**6**)  Supplementary data set 6
Genes (118): THBS3, CAPN10, ZMIZ1, TTPAL, ZBTB7B, ASCC2, RABEP2, EFNA3, MIEN1, KIF21B, PTPN2, RBM17, SLC12A5, RMI2, SDF2L1, TRIM46, CPEB4, EFNA4, NEFH, ICOSLG, LIME1, CACNA1S, GPX4, NIPSNAP1, POLR2E, PANK4, BACH2, CEP43, CISD1, MTMR3, CUL2, IL10, PUS10, DLD, MST1, IPMK, ORMDL3, PSMG2, CREM, GRB7, CCNY, CEP76, UBE2L3, SEPHS2, DCTN4, RSPH3, PPIL2, PTPRK, SAG, ARFRP1, ATXN2L, TNFRSF14, NOD2, STAT5A, GALC, KCP, NF2, ZNF768, CXCR5, IFIH1, MAPKAPK2, THOC5, CLN3, TYK2, STK11, DPM3, ERBB2, NCOA5, OTUD3, TRAF3IP2, JAK2, TNPO3, YDJC, GPR35, TMCO4, TUFM, LNPEP, TNFSF8, SLC22A5, REL, KSR1, CCDC116, DCTPP1, PARK7, TMEM174, PEX13, CAMSAP2, RPL3, MTX1, ZMAT5, DENND1B, PLCH2, IL15RA, SERINC3, UQCR10, PDGFB, UBE2D1, PRXL2B, ZNF771, PKIG, THADA, ADA, ATG16L1, SPRED2, CD19, RNASET2, FAP, SLC50A1, DCST1, UBAC2, PPIF, RNF186, SH2B1, TNFAIP3, SMAD3, NDFIP1, ERRFI1, KRTCAP2

Column: 41467_2019_10769_MOESM8_ESM.xlsx-Venn_diagram_IBD_risk_genes_and-Unnamed_2
Caption: but did not have their expression altered through the development of inflammation (i.e., TNFRSF14, ATG1**6**)  Supplementary data set 6
Genes (75): CCDC122, CD6, CCL11, TNFRSF9, FCGR3A, SLC15A3, MUC1, SP140, ITGAL, IRGM, RASGRP1, IRF1, CD5, APOBR, IL2RA, IKZF3, HES5, TAGAP, FUT2, AQP12B, NUPR1, SKAP2, JAZF1, SP140L, LY9, TNFSF15, ZBTB46, CCL7, MAMSTR, SP110, FUT1, EFNA1, IRF5, SBNO2, SYNGR1, BANK1, PRDM1, CDKAL1, CARD9, PTPN22, NXPE4, ZGPAT, BCL9L, NTN5, RTEL1, SMIM3, RSPO3, MAP3K8, RASIP1, HNF4A, LIF, REV3L, GPR65, FCGR2A, CD40, IL33R, STAT3, SOCS1, STMN3, STAT4, LRRK2, IKZF1, ADAM15, SULT1A1, IFNG, ITLN1, SLC26A3, INPP5D, IL18R1, LACC1, THEMIS, NKX2-3, CCL2, IL12B, DNMT3L

Column: 41467_2019_10769_MOESM10_ESM.xlsx-top_DEGs_UC1_vs_UC2_csv-Dataset_S8_List_of_DGEs_identified_between_UC1_and_UC2_transcriptional_profiles
Caption: data set. We were able to identify 205 highly differentially expressed genes, among which 1**8**  Supplementary data set 8
Genes (284): FAM20C, CD69, FIBIN, PXDN, IL24, GPR65, NXPE1, MZB1, GCA, PECAM1, NOX1, MGP, SLAMF7, KLHL21, TFPI2, INSL5, RBMS1, IL13RA2, IDO1, BICC1, GLDN, IL18RAP, CCL28, THEMIS2, CCL18, CHST11, TLR1, CREB5, C3AR1, CXCL8, GUCY1A1, SELL, CAV1, MME, ADH1C, SPINK5, DYSF, KLK10, PPP1R14C, BCL2A1, GADD45B, FNDC1, CLEC4A, DISP2, FFAR2, LRRC25, AQP9, PREX1, NR4A3, SLC22A4, PDPN, BST1, FBN1, MMP1, LILRB3, IL6, CTHRC1, ZFP36, FPR2, ARHGAP9, TMEM45A, CXCL10, CHI3L1, CWH43, DCN, TYROBP, TNFRSF11B, CYTIP, HGF, ITLN1, LUM, RAI14, IL1B, KCNJ15, HSD11B2, HOXB13, TFPI, CRYM, GPER1, YBX2, ZG16, PDE4B, TNFAIP6, NCF2, SLC16A4, SNX10, S100A9, BIN2, THBD, GK3, ACSL1, RGS5, CSF3R, SCGB2A1, MS4A12, GZMB, G0S2, ANPEP, GAS2L3, LDLRAD3, LRP4, SOCS3, NXPE4, CCN1, HLX, ICAM1, PIM2, TREM1, LY96, SPHK1, CD53, TWIST1, CA4, CHN1, MMP10, LILRB1, COL15A1, MCEMP1, GPR15LG, GPR183, HSPA6, ELOVL6, FCER1G, KRT6A, LEFTY1, VNN2, CCDC3, CYBRD1, GCG, COL5A2, STC1, CEACAM7, CXCL11, S100A4, PLAU, SAMSN1, ITGB2, TLR2, HOXD11, BTG2, LCP2, FOXA2, MX2, PCNX1, SELPLG, COL12A1, PTP4A3, S100A12, SPOCK1, CYP26B1, COL4A2, C1S, SLC60A1, RHOH, ARRB2, B3GNT6, DKK1, PDE9A, RNF144B, NAMPT, COL7A1, P2RY13, SERPINH1, SELE, CD14, SLC51B, ATOH1, CXCL6, GBP5, NMUR2, THBS2, ROBO1, NIBAN1, IL1R2, SCNN1B, TMEM71, MGAM, F5, FAP, LRRK2, IL11, HCAR3, RETNLB, BST2, HCK, RGS2, C5AR1, CHST15, LAMP3, CHST2, FCGR2B, CXCR2, DGAT2, FGR, IGSF6, GFPT2, GMFG, COL6A1, ADGRE2, ITGA5, MMP3, LGALS2, SLA, GPM6B, TAGAP, VIPR1, MUC20, CCR1, CKB, COL6A3, EGFL6, VCAN, PYY, CLMP, GPR84, TNFAIP3, GLIPR1, CST7, SLC2A3, IFITM2, RGS4, TNFSF13B, BCL6, IFI44L, MXRA5, TDO2, COL3A1, AIM2, FGF2, ANGPTL2, HES6, LRRC75A, CSF3, CEBPB, PLEK, PROK2, CARD6, WNT5A, DENND5A, CSF2RB, LILRA6, GLIS3, SATB2, NR3C2, CXCL9, CCN4, KLK6, RAB31, TMEM154, AKR1B1, JAML, TGFBI, S100A8, SLITRK6, NAIP, MYO1F, DUSP1, IL7R, IGFBP4, WNT2, WNK4, LCP1, HAPLN1, EXPH5, TMEM158, GNLY, PCOLCE, TNC, CXCR1, CDX2, PTGS2, MSLN, FZD5, MMP9, TM4SF4, CMTM2, MNDA, IL1RN, CYP4F3, ALOX5AP, LILRB2, RIPOR2, BASP1, CNTN3

Column: 41467_2019_10769_MOESM9_ESM.xlsx-Venn_diagram_for_CD_and_UC_risk-Unnamed_1
Caption: expression altered through the development of inflammation (i.e., TNFRSF14, ATG16L1, GPR35, and TNFSF8), and **7**  Supplementary data set 7
Genes (10): ITLN1, NXPE4, SLC26A3, IFNG, HNF4A, IRF5, ITGAL, HES5, AQP12B, LY9

Column: 41467_2019_10769_MOESM9_ESM.xlsx-Venn_diagram_for_CD_and_UC_risk-Unnamed_2
Caption: expression altered through the development of inflammation (i.e., TNFRSF14, ATG16L1, GPR35, and TNFSF8), and **7**  Supplementary data set 7
Genes (26): TNFRSF9, IL33R, TNFSF15, APOBR, STAT3, IL18R1, LRRK2, STMN3, GPR65, FCGR2A, RTEL1, IRGM, NUPR1, LIF, IL12B, ZGPAT, DNMT3L, FCGR3A, REV3L, CARD9, SULT1A1, IKZF3, ZBTB46, SMIM3, SYNGR1, NKX2-3

Column: 41467_2019_10769_MOESM11_ESM.xlsx-Venn_diagram_for_CD_and_UC_risk-Dataset_S9_Venn_diagram_comparing_the_lists_of_DEGs_identified_in_the_microarray_and_RNA-seq_ulcerative_colitis_datasets
Caption: expression profiles (RNA-seq) was used33. Hence, using RNA-seq data from 206 pediatric UC patients (GSE10**9**)  Supplementary data set 9
Genes (141): P2RY6, KLF7, AIM2, CSGALNACT2, BST2, GCA, COL3A1, IFI16, ICAM3, S100A4, TMEM71, ATG16L2, RESF1, GPR65, JAML, ZFP36, SLC7A7, ATP10B, GADD45B, EMP3, PPP1R14C, ATP9A, RGS2, CCL28, HCK, DUSP1, OLFML2B, P2RY13, LST1, CLMP, NFIL3, NIBAN1, HECW2, BSPRY, TFPI2, RILPL2, COL5A2, CYP4F3, CAV1, GLIS3, MX2, ASAP1, LY96, HLX, TNFAIP3, LRP4, SAMSN1, NINJ1, TMEM45A, CLMN, FRZB, ALOX5AP, SLA, COL4A2, GPR137B, GNAI2, NCF4, MSRB1, GLIPR1, GPD1L, VSIR, SELPLG, SNX10, IL1R2, ACP3, ENTPD1, CYP26B1, LRRK2, TWIST1, LDLRAD3, C3AR1, GFPT2, DCN, THEMIS2, LUM, FFAR4, RAI14, RIPOR2, NPL, CHN1, MYO1F, ZYX, FCER1G, MR1, TMEM54, CHSY1, PANK1, STS, SPARC, BICC1, TYROBP, ARRB2, PECAM1, ARSL, CD14, CD44, GMFG, PGCKA1, TMEM154, KCNJ15, RAB31, RNF144B, GRAMD1A, RAB15, MME, TNFSF13B, PREX1, FGF2, RBMS1, TFPI, KCNJ2, DENND5A, CHST15, ZFP36L1, CD93, MSN, GNLY, NOX1, COL1A1, THBS2, TLR1, GPR84, CYRIA, ELOVL6, AKR1B1, LRRC25, LGALS1, PARM1, RNF149, GK3, SERPINH1, TNFRSF1B, EVI2B, CREB5, NFKBIA, SLC22A4, DGAT2, IGSF6, MGAM, COL15A1, VCAN

Column: 41467_2019_10769_MOESM11_ESM.xlsx-Venn_diagram_for_CD_and_UC_risk-Unnamed_1
Caption: expression profiles (RNA-seq) was used33. Hence, using RNA-seq data from 206 pediatric UC patients (GSE10**9**)  Supplementary data set 9
Genes (107): NXPE4, HGF, CXCL8, CMTM2, TIMP1, SELL, MMP1, PLEK, NR3C2, IL6, S100A12, LILRB3, SELE, PTP4A3, ACSL1, ANGPTL2, S100A9, PDE4B, G0S2, COL12A1, SRPX2, STC1, TLR2, PYY, MCEMP1, COL7A1, THBD, ADGRE2, GBP5, PXDN, IL1R1, ICAM1, CTSL, LILRB2, GPR15LG, FGR, BASP1, CSF3R, CTHRC1, ARHGAP44, NAMPT, IL11, WNT5A, TNFAIP6, PROK2, IL1B, CXCR2, FAP, FAM20C, CXCR1, PIGZ, CXCL6, COL4A1, CSF3, CSF2RB, CEBPB, CDX2, CCR1, SLC2A3, PTGS2, CHST2, DYSF, SOD2, AQP9, TMEM158, COL6A3, MAP2K6, IL24, GZMB, FPR2, BCL2A1, NUPR1, PLAU, SCNN1A, BCL6, IFITM2, IL18RAP, HCAR3, MNDA, FAM3D, IL7R, TNFRSF11B, NXPE1, SOCS3, IL1RN, S100A8, WNK4, ITGA5, HSPA6, TREM1, SPHK1, CWH43, NCF2, EPB41L4B, C5AR1, FFAR2, HSD11B2, SATB2, VNN2, TGFBI, CCN4, LCP2, TNC, MMP3, NRARP, ATP2C2, LILRA6

Column: 41467_2019_10769_MOESM11_ESM.xlsx-Venn_diagram_for_CD_and_UC_risk-Unnamed_2
Caption: expression profiles (RNA-seq) was used33. Hence, using RNA-seq data from 206 pediatric UC patients (GSE10**9**)  Supplementary data set 9
Genes (326): SLC11A1, OR2I1, YBX2, PFKFB3, C9orf152, SCGB2A1, NPY4R, LRRC19, ITLN1, KLK4, MMP25, INPP5J, NNMT, TMIGD1, CES2, TLE2, FOSL1, NRG1, TM4SF1, CD55, MAOA, SLC26A3, ACSS2, TST, ETHE1, PXMP2, PLEKHG6, TMEM132A, TNFRSF12A, CCL2, FSIP1, ISX, SLC7A5, TNFRSF10C, TMEM72, GALNT12, CLDN1, EPHX2, ASPG, CYP2J2, MASP1, CA1, CYP4F12, LYPD8, BEST2, TDO2, ANO7, REP15, PCSK1N, CAMK2N1, MMP12, MYEOV, MNX1, FMO5, ANKRD40CL, SGIP1, LDHD, CES3, NEU4, SULT1A2, GCG, THY1, IDO1, KIFC3, IL2RA, SIRPB1, PMEPA1, SEMA4G, PLA2G10, GAL3ST2, COXFA4L3, SLC60A1, PHLDA1, EPN3, RAPGEFL1, BMAL2, TRABD2A, MOGAT2, SOSTDC1, HMGCS2, RETNLB, ACSL4, WFDC2, PRR16, HNF1B, CLCA1, IGSF9, ADH1C, LOXL2, ALPL, MB, DHRS11, SCNN1B, HOXB13, BCAS1, UGT1A10, FPR1, STOM, ST6GALNAC6, ADGRG3, TRIB2, CD274, USP2, LRRC31, VIPR1, SELP, KRT17, CFTR, CXCL10, PIM2, TRPA1, SLC13A2, MDFI, FIBIN, CAPN13, LGALS2, F3, IL23A, PTGDR, SRGN, CHI3L2, VSIG2, PRAC1, OSMR, CCL4, B4GALNT2, CEMIP, HCAR2, KLK10, RETREG1, CRYM, TMEM253, B3GALT5, HAPLN3, GUCA2A, AIFM3, APOL1, ENTPD8, ZG16, VASN, RAP1GAP, SMOX, SELENBP1, PRAC2, CA4, WNK2, TAGAP, PPARGC1A, HES2, SCIN, ATOH1, MMP7, CST7, GAL, SERPINE2, GPRIN2, KLK1, SMIM24, STRIP2, B3GNT7, CXCL1, ACSM3, SAMD13, SLC9A2, CHI3L1, FXYD3, CA2, NEURL1, ESPN, C1orf210, INHBA, TMEM171, ALOX5, PRRX1, RGS5, PPP1R1B, TRPM4, LGALS4, SGK2, TCN1, GJA1, CLDN8, SOWAHA, GREM1, LAMA3, CDH3, CCL3, SLC26A2, TUBB3, AKAP19, BGN, PHGR1, PADI2, PDCD4, ILDR1, GPA33, BDH1, GUCA2B, C11orf96, CR1, GBP1, SLC39A5, RGS16, CDHR1, ANGPTL4, SERPINB3, SLC4A4, ADAMTS4, PKIB, SHD, COX6B2, OTOP2, OSM, ITGA2, ELAPOR1, TSPAN7, MXI1, CKB, GLDN, PDPN, STEAP4, HK3, SLC22A23, CHST5, TMEM98, VAV3, SYTL2, LRRC26, CEACAM7, FCGR3B, SULT1A1, NEDD4L, IL13RA2, ITGAX, F2RL2, ST6GALNAC1, TCEA3, TPSG1, GEM, TNS4, VSIG1, ENTPD5, CHRDL2, CD177, PCK1, FGF7, ACSF2, C2orf72, HEPACAM2, TFCP2L1, SERPINB4, SERPINE1, SERPINB5, LILRA5, PTGES, AGT, PBLD, CAPN5, LEFTY1, KYNU, IGFBP5, CCN1, STAP2, FCGR2A, APOBEC3A, EDN3, PRR15, SLC17A4, EGR3, CCDC71L, UGT2A3, GPT, NHERF4, KRT7, RFLNA, PI15, SLC51B, FGFR2, STARD10, GGT6, FAM20A, MEP1A, CHP2, SH3BGRL2, TMEM37, CLCN2, IHH, FRMD1, HTRA3, SOCS1, NHSL1, KRT6B, FGFR3, MGP, RAB17, ANXA13, TMEM236, CDKN2B, SMPD3, MMP10, ANXA1, ZBTB7C, HTN3, CCDC3, CLDN2, AOC1, PTPRO, CLEC4E, KLF4, FCN1, TGM2, BTNL8, WARS1, TTLL6, CXCL11, CLDN23, GALNT8, SERPINA3, GJB1, MYO1A, MS4A12, SELENOP, TRPM6, ABO, CAPN9, AQP8
